Gene lists read by software from the paper's tables and supplementary files (Rummagene). Names were converted to human gene symbols, whatever the organism studied; row order is not kept.

Genes (57): B3GNT7 PAFAH2 HEXA B4GALT3 PLA2G1B B4GALT1 PLA2G4A ST3GAL5 PLA2G7 FUT8 HEXB ST3GAL1 PLA2G2D B4GAT1 B3GALT4 ST8SIA1 PLA2G4B ST8SIA5 B4GALNT1 JMJD7-PLA2G4B PLA2G6 ENPP6 CHST4 PLA2G12A SLC33A1 ST3GAL2 PLA2G2C PLPP1 LPCAT1 GLB1 CHPT1 ST6GALNAC4 LPCAT2 ST6GALNAC6 AGPS CHST1 PLD1 PLA2G2A B4GALT2 PLPP2 ST6GALNAC3 PAFAH1B3 ST6GALNAC5 B4GALT4 PLA2G5 PLA2G10 PLA2G4E PLPP3 B3GNT2 CHST6 CHST2 PAFAH1B2 PAFAH1B1 PLD2 ENPP2 LPCAT4 ST3GAL3
Column: mmc2.txt--ID
Caption: Multimedia component 2

Paper: PMC10189240
